Paper: PMC13549218
Gene lists read by software from the paper's tables and supplementary files (Rummagene). Names were converted to human gene symbols, whatever the organism studied; row order is not kept.

Column: ic6c01997_si_001.pdf-7-References
Genes (5): RPS15, RPS19, RPS16, RPS17, RPS18
